Gene lists read by software from the paper's tables and supplementary files (Rummagene). Names were converted to human gene symbols, whatever the organism studied; row order is not kept.

Genes (7): CCL17, CCL5, CCL2, FOLR1, CD80, CXCL9, VEGFA
Column: 41467_2025_60092_MOESM6_ESM.xlsx-Figure_4C_Supple_4E-Marker_1

Paper: PMC12116891
